Paper: PMC7884116
Gene lists read by software from the paper's tables and supplementary files (Rummagene). Names were converted to human gene symbols, whatever the organism studied; row order is not kept.

Column: JDR2021-8891093.nxml--Gene_names
Caption: DN-related targets; one target was excluded because it had no interaction with other targets (**Table 2**)  Information of putative targets and topological attributesTNFMAPK1EGFEGFRCASP3TP53PTGS2MMP9NOS3JUNPPARGPTENMAPK8RELAKDRMAPK14MMP2MTORESR1ACETGFB1PECAM1PIK3CAMMP3CASP8PDGFRBMDM2TNFRSF1ACASP9PTPN11HNF4AAGTR1PPARACYP19A1NOS2FASNIKBKBF2RPRKCAFABP1FABP4SELPVDRPTPN6ABCA1EDNRAUCP2PIK3CGPRKCBROCK1TNFRSF1BAKR1B1CNR1NTRK1MMP8EPAS1BCL2CCR1G6PDCOL1A2PTGS1NR1H3ROCK2PPARDPTAFRPON1PTPN2NR1I2HTR2AFABP2RBP4MMP12NR3C2CETPPRSS1CYP24A1ADORA1ALOX12ACACBSHBGHSD11B2SLC5A1SOAT1ALDH2
Genes (84): ABCA1 ACACB ACE ADORA1 AGTR1 AKR1B1 ALDH2 ALOX12 BCL2 CASP3 CASP8 CASP9 CCR1 CETP CNR1 COL1A2 CYP19A1 CYP24A1 EDNRA EGF EGFR EPAS1 ESR1 F2R FABP1 FABP2 FABP4 FASN G6PD HNF4A HSD11B2 HTR2A IKBKB JUN KDR MAPK1 MAPK14 MAPK8 MDM2 MMP12 MMP2 MMP3 MMP8 MMP9 MTOR NOS2 NOS3 NR1H3 NR1I2 NR3C2 NTRK1 PDGFRB PECAM1 PIK3CA PIK3CG PON1 PPARA PPARD PPARG PRKCA PRKCB PRSS1 PTAFR PTEN PTGS1 PTGS2 PTPN11 PTPN2 PTPN6 RBP4 RELA ROCK1 ROCK2 SELP SHBG SLC5A1 SOAT1 TGFB1 TNF TNFRSF1A TNFRSF1B TP53 UCP2 VDR
